Source: Rummagene, which extracts columns of genes from supplementary tables. Genes are given as human symbols even where the study used another organism, and not in the table's order.

Genes (14): ABHD12 ANO10 DNAJC3 ELOVL4 ELOVL5 FA2H GBA2 ITPR1 PNPLA6 SCYL1 SEL1L SNX14 SRD5A3 VPS13D
Column: 12035_2022_2826_MOESM1_ESM.docx-0-Gene
Caption: Supplementary file1 (DOCX 71 KB)

Genes (10): ABHD12 CDC50A ELOVL4 ELOVL5 FA2H GBA2 NPC1 SCYL1 SRD5A3 VPS13D
Column: 12035_2022_Article_2826.nxml--Classification
Caption: are involved in or closely related to their synthesis, degradation, storage, and distribution (Table **1**)  Proteins implicated in lipid homeostasis and cerebellar ataxia. Overview of the proteins, their targets, and the related disorders. Eighteen proteins were divided into five groups according to their functions. All proteins are involved in maintaining lipid homeostasisLipid Lipogenesis or lipolysisABHD12GBA2ELOVL4ELOVL5RubiconFA2HSRD5A3lipid scrambling or flip/flopTMEM30ALipid traffickingNPC1VPS13DSCYL1Calcium and lipidUPR/ERAD and lipidDNAJC3&BAP/Sil1

Paper: PMC9148275
